Paper: PMC6097263
Gene lists read by software from the paper's tables and supplementary files (Rummagene). Names were converted to human gene symbols, whatever the organism studied; row order is not kept.

Column: ijmsv15p1171.nxml--Gene_Symbol
Caption: genes associated with chloride channel activity (GO:0005254) were focused. In non-responder with CCRT treatment, CLCA**1**  Summary of differentially expressed genes associated with chloride channel activity (GO:0005254) in relation to response to CCRT in rectal carcinomaCLCA1CLCA4BEST2GABRA2FXYD3GABRB3BEST4
Genes (7): BEST2, BEST4, CLCA1, CLCA4, FXYD3, GABRA2, GABRB3
